Paper: PMC10988611
Source: Rummagene, which extracts columns of genes from supplementary tables. Genes are given as human symbols even where the study used another organism, and not in the table's order.

Column: SC-015-D3SC06432H-s003.xlsx-Sheet1-Entry_Name
Genes (32): ABCG2 ACTB AP2B1 ASPH ATP6V0A1 CALR CD44 EEF1A1 EEF1D EGFR ESYT2 EWSR1 F11R GOLM2 HMGB1 ICAM1 ITPR3 LMAN2 LMNA MST1R MYH9 NUMA1 PPIA PTPN2 RAB3B RAC1 RRAS2 RTN4 SPTBN1 TFRC TMED9 VAPA
